Gene lists read by software from the paper's tables and supplementary files (Rummagene). Names were converted to human gene symbols, whatever the organism studied; row order is not kept.

Genes (16): ABCA8, AOX1, APOC1, C7, FABP5, FAM107A, FOSB, GDF15, GPX3, ITM2A, MYH11, NR3C2, PDK4, SLPI, SYNM, TCEAL2
Column: sj-docx-2-cix-10.1177_11769351221126285.docx-0-Table_S2_The_differentially_expressed_genes_of_9_types_of_cancers_2
Caption: sj-docx-2-cix-10.1177_11769351221126285 – Supplemental material for Transcription Elongation Factor A (SII)-Like (TCEAL) Gene Family Member-TCEAL2: A Novel Prognostic Marker in Pan-Cancer  Click here for additional data file

Paper: PMC9527986
